Paper: PMC3111417
Source: Rummagene, which extracts columns of genes from supplementary tables. Genes are given as human symbols even where the study used another organism, and not in the table's order.

Column: pone.0019312.s011.xls-Sheet1-Hosts
Caption: retrieved the mirRBase gene context repository and extracted all human intronic miRNA-host gene association (**Table S2**)  The excel file contains all intronic-host genes pairs. Data are retrieved from MirBase v.15.(XLS)  Click here for additional data file
Genes (339): AATF, ABCF1, ABLIM2, ABR, ACBD6, ADAMTSL1, ADAMTSL4, ADGRB2, AFG2B, AKAP6, AKT2, ALDH4A1, AMBRA1, AMOT, ANK1, ANK2, ANKRD28, ANKRD30BL, ANP32A, ANTXR1, AOPEP, APOLD1, ARFGAP1, ARHGEF11, ARL10, ARL15, ARPP21, ARRB1, ASH1L, ASTN1, ATAD2, ATF2, ATG4D, ATP11C, ATP2B2, ATP5MK, AVL9, B9D1, BAALC, BABAM2, BBC3, BID, BIRC6, BIRC7, C3orf52, CALCR, CAPN15, CCAR1, CCNB1IP1, CCPG1, CDC20B, CDC73, CDH13, CFAP43, CFAP45, CHD2, CHLSN, CHM, CHPF2, CHRM2, CKS1B, CKS2, CLCN5, CLMB, CLYBL, CNNM4, COL27A1, COL3A1, COL5A2, COL7A1, COLQ, COPZ1, COPZ2, CPE, CPSF1, CTBP2, CTDSP1, CTDSP2, CTDSPL, CTF1, CYLD, DALRD3, DAPK3, DCAF6, DDIT3, DENND1A, DHX30, DICER1, DIS3L2, DMD, DNAJC5, DNM2, DNM3, DNMT3A, DPCD, DPY19L1, DRD2, DTL, EBF3, EEFSEC, EGFL7, EHMT1, EIF4A2, EIF4G3, EIF4H, ELMO1, EML2, EPCAM, ERBB4, EVL, F8, FADS1, FAM114A1, FAM184A, FARP1, FARP2, FASTKD2, FBXL18, FBXL7, FBXW7, FGF13, FOCAD, FOXP1, FRMD4A, FSTL4, FUT8, GAB1, GABRA3, GABRE, GALNT10, GALNT7, GATAD2A, GCH1, GDF15, GDF5, GIPR, GOLGA8A, GOLGA8B, GPC1, GRID1, GRM8, GULP1, HNRNPK, HOXA9, HOXB3, HOXB7, HOXC5, HOXD3, HS3ST3A1, HS3ST4, HTR2C, HUWE1, IHH, INS, ITCH, JMJD1C, KANSL2, KAT2B, KDM1A, KIAA0930, KIAA1217, KIF15, KIF1B, KLF7, KLHL25, KLHL3, KRTAP13-2, L3MBTL4, LAMB3, LEMD1, LIMA1, LIN7A, LMBRD2, LMTK1, LPIN1, LPP, LRMDA, LYST, MAP2K4, MAPK8IP3, MCM7, MED13L, MEGF6, MEST, MGAT4B, MICAL3, MRC1, MRE11, MTUS1, MYH6, MYH7, MYH7B, MYO1E, MYO5B, MYO5C, NALF1, NAV1, NDUFAF6, NELFE, NFATC2, NFE2L2, NFYC, NHSL1, NOP56, NOS1AP, NR2F2, NRDC, NSRP1, NTMT2, NUMA1, NVL, OSBP, OSBP2, PANK1, PANK2, PANK3, PATJ, PC, PCDH15, PDE2A, PDE4D, PFKFB3, PIGL, PITPNM2, PKD1, PLEC, PLEKHJ1, POLR1F, POLR3F, PPARGC1B, PPFIA1, PPIL2, PPP3CA, PRDM16, PRIM2, PRKCA, PRKD2, PRKG1, PTK2, PTPRJ, PTPRN, PTPRN2, R3HDM1, RAB3GAP2, RABL6, RASSF3, RBPMS2, RCL1, REXO1, RGS22, RIPOR3, RNF130, RPS6KA1, RPS6KA2, RPS6KA4, RTCA, RTN4R, SCAF8, SCARA5, SCD5, SEC24B, SEMA3F, SEMA4G, SERINC4, SGCZ, SGIP1, SH2B2, SH3TC2, SHOC2, SKA2, SKAP1, SLC25A13, SLC25A15, SLC6A16, SLIT2, SLIT3, SMC4, SNCB, SND1, SORCS2, SOX7, SP4, SPATA13, SPINK8, SPTBN5, SREBF1, SREBF2, SRSF2, SSH1, ST8SIA4, STRBP, STRN3, SUPT3H, SVIL, SYT1, TAF1D, TANGO2, TENM4, TLE3, TLN2, TMEM164, TMEM187, TMEM232, TMEM245, TMEM258, TMF1, TNIK, TNKS, TOP3B, TP63, TPCN2, TPST2, TRIB2, TRPM1, TRPM3, TTF2, UBAC2, UCKL1, UGT8, UMPS, VGLL1, VPS39, VTI1A, VWA5B2, WDR1, WDR44, WDR82, WIPI1, WLS, WWP2, XKR6, XXYLT1, ZFR, ZNF141, ZNF385B, ZNF710, ZNF766, ZNRF2, ZRANB2

Column: pone.0019312.s013.xls-Sheet1-Host
Caption: Scatter plots of five correlation datasets. Scatter plots of five correlation datasets (**Table S4**)  The excel file contains all target-intronic miRNA pairs and their scores. column one: target genes. column two: intronic mirnas. column three: host genes. column four: scores (pvalues)– scores 2 are significant. column five flag = 1 negative and flag = 1 positive interactions.(XLS)  Click here for additional data file
Genes (67): ACADVL, ANK1, AOPEP, APOLD1, ARRB1, ASTN1, CALCR, CHM, CHRM2, CLCN5, COPZ1, COPZ2, CTDSP1, CTDSP2, CTDSPL, DALRD3, DNM1, DNM2, DNM3, EGFL7, ELMO3, EML2, EVL, FGF13, FOCAD, GABRE, GPC1, HNRNPK, HOXA9, HOXC4, HOXC5, HOXD3, HTR2C, HUWE1, IARS2, KLHL3, LARP7, LMTK1, LPP, MCM7, MEGF6, MEST, MYH7, MYH7B, NDUFAF3, NFYC, NR6A1, PANK2, PANK3, PDE2A, PPIL2, PTPRN, PTPRN2, RCL1, RNF130, SLIT2, SLIT3, SMC4, SREBF1, SREBF2, TLN2, TOP3B, TRPM1, TRPM3, VPS13B, WDR82, WWP2
